Gene lists read by software from the paper's tables and supplementary files (Rummagene). Names were converted to human gene symbols, whatever the organism studied; row order is not kept.

Genes (57): ASXL2, SRSF2, DNMT3A, ERCC6L2, WT1, BCORL1, ETV6, BRCA2, CTCF, SETBP1, NPM1, SMC1A, EZH2, KMT2D, U2AF1, PHF6, KIT, SAMD9L, EP300, CUX1, MPL, RIT1, BCOR, TET2, CALR, RAD21, FLT3, ETNK1, PTPN11, SMC3, BRCC3, STAG2, SAMD9, SF3B1, ASXL1, BRAF, CREBBP, CBL, RUNX1, JAK2, ZRSR2, CSF3R, NF1, TP53, KRAS, CEBPA, IDH1, NRAS, PRPF8, IDH2, KDM6A, MECOM, DDX41, ATRX, GATA2, SRP72, KMT2A
Column: 41408_2022_734_MOESM1_ESM.docx-0-Supplementary_Table_1_Overlapping_genes_covered_in_patients_sequenced_by_Targeted_HTS_in_St_Louis_hospital
Caption: (HTS) using previously published custom capture panels at Saint Louis (n = 8, Table **S1**)  Supplemental Appendix

Genes (65): NPM1, U2AF1, STAT3, PHF6, PTPN11, CBL, ATRX, GNB1, HRAS, JAK2, JAK3, IL7R, ZRSR2, ASXL2, GNAS, KDM6A, CUX1, SETBP1, KRAS, PAX5, TET2, RAD21, BCOR, UBA1, SRP72, CEBPA, CRLF2, TP53, SMC3, IDH2, DDX41, NF1, GATA1, IKZF1, NFE2, CSF3R, SAMD9L, KIT, RIT1, TERT, FLT3, SMC1A, GATA2, BRAF, ANKRD26, NRAS, ASXL1, EZH2, IDH1, STAG2, SRSF2, PPM1D, BCORL1, SAMD9, RUNX1, JAK1, SH2B3, ETNK1, ETV6, DNMT3A, SF3B1, STAT5B, MPL, WT1, CALR
Column: 41408_2022_734_MOESM1_ESM.docx-1-Supplementary_Table_2_Genes_covered_in_patients_sequenced_by_Targeted_HTS_in_Lille_university_hospital
Caption: (HTS) using previously published custom capture panels at Saint Louis (n = 8, Table **S1**)  Supplemental Appendix

Genes (12): KIT, CD38, CD7, CD33, NCAM1, THY1, PTPRC, ANPEP, CD19, IL3RA, CD81, CD34
Column: 41408_2022_734_MOESM1_ESM.docx-2-Supplementary_Table_3_List_of_conjugated_antibodies_with_their_respecive_DNA_Oligos
Caption: (HTS) using previously published custom capture panels at Saint Louis (n = 8, Table **S1**)  Supplemental Appendix

Genes (16): KRAS, SMC3, NPM1, NFE2, PTPN11, TP53, RAD21, IDH1, FLT3, GATA2, NRAS, DNMT3A, SRSF2, TET2, SF3B1, IDH2
Column: 41408_2022_734_MOESM1_ESM.docx-5-Supplementary_Table_6_Variants_detected_by_bulk_HTS_1
Caption: (HTS) using previously published custom capture panels at Saint Louis (n = 8, Table **S1**)  Supplemental Appendix

Genes (8): IDH2, GATA2, SMC3, FLT3, DNMT3A, NRAS, NFE2, NPM1
Column: 41408_2022_734_MOESM1_ESM.docx-6-Supplementary_Table_7_Variants_detected_by_bulk_HTS_on_bulk_and_subfractions_of_PHENOMUT11
Caption: (HTS) using previously published custom capture panels at Saint Louis (n = 8, Table **S1**)  Supplemental Appendix

Paper: PMC9508105
